Source: Rummagene, which extracts columns of genes from supplementary tables. Genes are given as human symbols even where the study used another organism, and not in the table's order.

Genes (6): SREBF1, ABCA1, ABCG1, FASN, SCD, GAPDH
Column: v1.xml--Gene

Genes (47): RXRB, APOC2, EEPD1, AGO1, TNRC6B, PLIN1, NRIP1, ABCG1, APOE, FABP6, ANGPTL3, NCOA1, PLTP, RXRA, NR1H2, MOV10, SCD, KDM1A, NCOR2, ABCG8, PCK1, TBL1XR1, FASN, TNRC6A, CETP, ARL4C, AGO2, EP300, GPS2, TBL1X, UGT1A3, HDAC3, APOD, SREBF1, MYLIP, APOC1, KDM3A, ABCG5, ABCA1, KDM1B, APOC4, TNRC6C, AGO4, NCOR1, AGO3, NR1H3, KDM4A
Column: Supplementary_Table_S1_47-gene_program.xlsx-Table_S1_47_genes-Unnamed_1

Paper: PMC13713173
